Gene lists read by software from the paper's tables and supplementary files (Rummagene). Names were converted to human gene symbols, whatever the organism studied; row order is not kept.

Genes (7): CD83 MX1 IL1A IL6 G6PC1 CD8A HMGA2
Column: ijms-18-00317.nxml--Gene_Name
Caption: change values of microarray and RT-qPCR after LPS and PGN treatment are shown in **Table 1**  Comparison between microarray and RT-qPCR fold changeMXCD8T-cell recpetorCD83GRTroponin T2G6PCMHCIIL6IL1LIPOMHCII

Paper: PMC5343853
